Paper: PMC5993560
Source: Rummagene, which extracts columns of genes from supplementary tables. Genes are given as human symbols even where the study used another organism, and not in the table's order.

Column: mmc4.docx-0-Gene
Caption: (Figure 2B). Most of the differentiation-related genes that were significantly downregulated in dcKO mice (**Table S3**)  Table S3. Lists of Each of Those Gene Groups (Downregulated Neurogenesis Genes, Neurogenesis Genes with High H3K27me3, Upregulated Proliferation Genes, Cell-Cycle Genes with High H3K4me2, Upregulated Wnt, Wnt Target Genes) Regulated by BAF155/BAF170 in the dcKO_hGFAP-Cre Pallium at E17.5, Related to Figure S2
Genes (41): ADCY1 AMOT APC AQP4 ATP1A2 BCAN CALM1 CAMSAP3 CD34 CFTR CKAP5 DLG1 EPHB1 FABP7 HEPACAM ITGA1 KIF5A KIF5C KLF7 L1CAM MAPRE2 MAPT MYH9 MYO1E PALS1 PATJ PKD2 PLEC PRKCB PRPH PTK2B RND1 SLC1A3 SOX8 SPARC SPARCL1 SPTAN1 STARD9 TFAP2A TGFB3 TNS3
